Paper: PMC10208985
Gene lists read by software from the paper's tables and supplementary files (Rummagene). Names were converted to human gene symbols, whatever the organism studied; row order is not kept.

Column: 41380_2023_Article_1972.nxml--Gene
Caption: Known functions of NCAM1, DOCK9, and PHF**2**  Genetic Factors in the Neurobiology of IBSNCAM1DOCK9PHF2CADM2BAG6CKAP2
Genes (6): CADM2 PHF2 DOCK9 BAG6 NCAM1 CKAP2
